Paper: PMC9422329
Gene lists read by software from the paper's tables and supplementary files (Rummagene). Names were converted to human gene symbols, whatever the organism studied; row order is not kept.

Column: RESEARCH2022-9814607.nxml--Target
Caption: of small inhibitors of critical molecules in histone PTM machinery and relevant translational research (**Table 1**)  Summary of experimentally therapeutic studies based on epigenetics-based drugs in ESCCLSD1G9aCDK7PAK4HSP90AA1PDE4BBRD4HDAC
Genes (7): BRD4 CDK7 HDAC9 HSP90AA1 KDM1A PAK4 PDE4B
